Gene lists read by software from the paper's tables and supplementary files (Rummagene). Names were converted to human gene symbols, whatever the organism studied; row order is not kept.

Genes (7): SYP GRIN2B GAP43 AKT1 GAPDH BDNF DLG4
Column: JIR2022-1709360.nxml--Gene_name
Caption: °C 30 s, and 40 cycles in total. Primer sequences used are presented in **Table 1**  Primer sequences of qPCRForwardGAP43MAP-2SYPPSD95NR2BBDNFTrκBMAPKERKPI3KAKTGAPDH

Paper: PMC9286900
